Paper: PMC13752315
Source: Rummagene, which extracts columns of genes from supplementary tables. Genes are given as human symbols even where the study used another organism, and not in the table's order.

Column: 41467_2026_78491_MOESM4_ESM.xlsx-Supplementary_Fig_6-Unnamed_1; 41467_2026_78491_MOESM4_ESM.xlsx-Supplementary_Fig_6-Unnamed_8
Genes (15): HLA-E, NECTIN2, CSF1R, PROM1, ALDH1A1, NAMPT, CD274, QPRT, CD24, HLA-C, CD44, NAPRT, HLA-A, HLA-B, NNMT

Column: 41467_2026_78491_MOESM4_ESM.xlsx-Supplementary_Fig_6-Unnamed_15; 41467_2026_78491_MOESM4_ESM.xlsx-Supplementary_Fig_6-Unnamed_22
Genes (7): CD274, HLA-B, HLA-C, HLA-E, NECTIN2, CSF1R, HLA-A
